Source: Rummagene, which extracts columns of genes from supplementary tables. Genes are given as human symbols even where the study used another organism, and not in the table's order.

Genes (10): SPP1, DLX5, MSX2, MMP9, RUNX2, DSPP, ALPL, COL1A1, SDHA, UBC
Column: pone.0190014.s002.docx-0-Gene
Caption: comparative 2ΔΔCt method (CFX Manager Software Version 2.1, Bio-Rad Laboratories). For primer sequences, see **S2 Table**  Primer sequences used in the study.(DOCX)  Click here for additional data file

Paper: PMC5784909
